Paper: PMC3698112
Gene lists read by software from the paper's tables and supplementary files (Rummagene). Names were converted to human gene symbols, whatever the organism studied; row order is not kept.

Column: 1476-4598-12-62.nxml--Gene_symbol; 1476-4598-12-62.pdf-3-Gene_symbol
Caption: of total cell lysates, microvesicles and prom1-exo from FEMX-I cells by Western blotting (Figure **2**)  Prom1-exo composition includes many ESCRT and ESCRT-associated proteinsVPS-28VPS-37BFAM125AFAM125BTSG101CHMP2ACHMP4BCHMP5BroxPDCD6IPVPS-4AMITD1IST1HSPA1AHSPA8
Genes (14): ACTB ANXA2 CD63 CD81 CD9 EEF1A1 ENO1 GAPDH HSP90AA1 HSPA8 PDCD6IP PKM SDCBP YWHAE

Column: 1476-4598-12-62.nxml--Gene_name; 1476-4598-12-62.pdf-5-Gene
Genes (11): CHMP2A CHMP4B CHMP5 HSPA1A HSPA8 IST1 MITD1 MVB12A MVB12B PDCD6IP TSG101
